Source: Rummagene, which extracts columns of genes from supplementary tables. Genes are given as human symbols even where the study used another organism, and not in the table's order.

Genes (18): CPEB1, CPSF6, CSTF2, CSTF2T, ELAVL1, FIP1L1, FUS, HNRNPH1, HNRNPK, NFX1, NUDT21, PABPN1, PAF1, PCF11, RBBP6, SNRNP70, SRSF3, SRSF7
Column: 13046_2026_3807_MOESM2_ESM.xlsx-S4-factor

Paper: PMC13783556
